Paper: PMC4889154
Gene lists read by software from the paper's tables and supplementary files (Rummagene). Names were converted to human gene symbols, whatever the organism studied; row order is not kept.

Column: pone.0156658.s006.doc-0-Gene; pone.0156658.s005.doc-0-Gene
Caption: change 2.384, adjusted p-value<0.001, and fold change = 2.568, adjusted p-value<0.001, respectively (S2A Fig, **S4 Table**)  Expression of PAX8 target genes in PTCs stratified by ATA risk (TCGA dataset).(DOC)  Click here for additional data file
Genes (11): KCNIP3 LGALS1 NFKBIA LCN2 GPC3 FSTL1 SCD LUM CA3 ATP1B1 PRLR
